Source: Rummagene, which extracts columns of genes from supplementary tables. Genes are given as human symbols even where the study used another organism, and not in the table's order.

Genes (2069): SALL3 TXNRD3 SCARF2 SS18 TACC1 DUSP16 GPR183 SPOCK2 EPHX1 CRK SEMA5A ATAD2B PCDH11X MKLN1 ADAMTS17 CEP295 KLRC2 VMA21 SH3BGRL2 SGCD ZBTB10 HCFC1R1 PCGF5 SYNRG PLEKHH1 RADIL ALG11 RPN1 HSBP1 TNS3 HEXIM1 MGAT4C ADCY1 C1QA CHMP4A MRPS25 GPRC5B DYNC2LI1 ZBTB4 DNAJC5 MID1IP1 PTTG1IP GFAP F8 DSCAM TMX2 CRACD SPTBN1 IFITM2 SHISA4 THBS3 SLC35B4 TBC1D9B GET3 APLNR PBXIP1 COPG1 IL17D KCNJ10 KIAA0753 ATRX PPP1R3E TCEAL7 GCC2 FAM91A1 PAQR8 SRRM2 ZC3H12C MREG TSPAN7 HMGN1 MCRS1 RPL3 ZHX2 AP5S1 JADE3 PPIB NSD3 TCF4 RMDN3 ATAD3A USP7 CYYR1 WIPI2 PURA RBM22 LARP1 SCRG1 SELENOP TMEM184C EIF1AD VPS13A FGF14 ZNF440 THUMPD3 SASH1 TMEM248 SSR1 BRWD1 SPTLC2 KIF5B NDUFAF1 NUCLEOLIN MTDH ZNF770 ABHD16A ARIH1 TLN2 GAN BRD3OS NR3C2 APBB1 TAS2R19 LRRC49 WDR74 GRB2 MKNK2 ILDR2 TERF2IP GLUL BEX3 SUFU TYW2 HNRNPM CA5A MBP NDUFB8 RNPC3 ZNF285 TM2D2 PTPRJ LAPTM5 SCARA3 SCAMP4 ARL6IP1 CCNDBP1 MARCHF6 PDE4B PI4KB CMTM4 FOXP4 RAB8B MAPK1IP1L PITPNA GTF2A1 ZNF592 HP1BP3 CHMP2B FBXL17 ZNF286A NFIA MARCHF1 HTRA1 EML4 ZNF428 HECTD4 SNRPB ZNF407 CALR COPG2 KIF13B ZNF664 PHF6 DHX29 RCSD1 ARFGEF2 XRCC3 GHITM PIGN FLNB CTNND1 TUBB2B FOCAD RPS11 SF3B3 PSIP1 PSD3 TPT1 DHFR KIAA1671 MXRA7 SORL1 BLOC1S5 DHTKD1 C2CD2 WASF2 PPP1CB ZNF253 RO60 B2M EMP2 RDH11 MORF4L1 ZMYM4 IDE CEP95 NT5E ETNPPL DYNLT1 PCDHGA10 ABAT TNRC6B KATNBL1 KSR2 DZIP3 CDK19 KITLG RALGDS PCBP1 ERI2 AQP4 GJC1 BUB3 MRTFB TRPM3 PILRB HIP1 ITM2B LYRM7 SPARCL1 ZNF544 ZNF415 ATP13A4 CALM1 ZC3H13 FCSK SPTAN1 PDSS1 SUPT7L UBN2 NRCAM ATL3 RPS6KA1 PHKB MPDZ RYK TENM4 FBXL5 IARS1 PDS5A AS3MT NSUN6 PSEN1 GJC3 NUMA1 GPR17 METTL2B AGPAT5 TRPV2 DCBLD1 ZNF101 DDX5 ITGA10 SOD2 UBAC2 NCAM2 TCP10L FUBP1 XRCC5 GET4 HMGN4 SRP9 ZNF608 DPY19L2 RIC8A ITGAV SMC5 FILIP1L LRRC25 REPS1 NUDT3 CEP192 ATP5PD ZNF69 TP53RK TXNIP SF3A3 DNM3 ARFGAP3 TNR GTF3C1 FBXO8 CIITA TMED10 SYNE1 GATM PRKD3 SIRPA RALGAPB FBXL22 PLA2G4C TUT7 KBTBD6 PCMTD1 MTCL3 ACTG1 AQP1 EIF3G PSMD6 GLB1 ZNF875 MORC4 QKI FAM43B ANXA5 CNKSR3 ADAM9 ARPC4-TTLL3 SRA1 PHAX FIP1L1 SFPQ ZNF518A FAM169A MLLT6 STK33 SMIM15 AGO3 ZNF8 OGA ARPC5 KIF20B PCDHB9 PCDHGA9 ALKBH3 SOCS6 ETFRF1 SLC38A9 GJA1 TRAK1 MAST4 ACSL3 SRGN LMNA TOR1AIP2 ZFP82 RNF181 ZNF483 DNER ZDBF2 HMGB2 ACLY UTRN B4GALT3 TRIQK LRP1 APC ERLIN2 PET117 CCL3L3 FAM8A1 PIP4K2A KPNB1 C2CD3 PFKL ZNF181 FAR1 BIRC6 KREMEN1 IL1RAPL1 PXYLP1 PAPSS1 AASDHPPT METTL23 DFFA GBP7 PCDHB13 BAG6 CREB3L2 ZBTB38 VPS26C TEAD1 ZNF717 SUCLG1 ANKFY1 DDB1 SMAP2 PIP4K2B ITGB3BP LRRK2 DAB2IP LEPROT COP1 ZBTB20 MARCHF5 PARK7 ZNF354B PRMT7 HIGD1A LACC1 ERCC6L2 KANSL3 PCDHGA2 SERPINA3 CNOT10 DMD GPBP1L1 SLFN5 KLC1 TMEM167A PACSIN3 TM9SF2 ZFPM2 CCDC88A SLX4IP FGFR1OP2 KIAA0408 PNRC2 TMEM132B ACKR1 NIPBL ATRNL1 PEF1 TASOR GSTA4 STMN1 DDX39B ALDOA SAFB2 RASSF5 VWF NR3C1 LANCL2 SHISA9 GRHPR OXA1L SNRNP27 REEP5 SLC25A6 LRRN1 ATG4B CACNA1D DRC8 TOM1L2 RMDN1 ARHGAP4 DDX3X PINX1 OLR1 IMPA1 GAREM2 KCNK12 UBL7 CPM HS6ST2 RPL27A COMMD8 TAOK1 PARD3 VPS8 AKT3 USP3 DIMT1 BTN2A2 ZNF619 GPRIN3 KBTBD2 GPR107 MSN CKLF-CMTM1 PTPRF ITGA1 SLC2A13 ST20-MTHFS HGSNAT ATR DNAJC9 PRR5-ARHGAP8 HDAC8 FAIM2 CAMK1D TSPYL2 TMEM161B COPA PARP2 KLHDC3 CCDC7 PJA2 IRS2 SCUBE2 SECISBP2L GSN MACF1 RRAGA EXT2 PTPN12 SEC24C HNRNPUL1 NAP1L3 RNF130 TAF2 ZDHHC20 IRF2 TAF9B PLXNB3 PDCD6IP DUSP14 TMEM170A CHD9 EFCAB14 DPP6 MAGOH NTM PRR14L TMEM9B CHKA R3HDM4 FBXO25 MAML2 CCDC170 ZNF746 SCNM1 ZNF418 ZNF512 ZCRB1 SCARB2 IRF2BP2 RNF144A ZNF697 ARSI ITPR2 FOXJ3 LSM6 FRMD4A RNF145 CD248 DST ATAD1 EIF4A1 PCDHGA3 ALDH5A1 NFRKB ABHD3 GSTM3 ASXL2 RPL13 LPCAT1 RGP1 GDI1 HNRNPA0 ARMCX1 CCNH RPL38 PCDHGA1 CLU DDR1 LUZP2 DCTN2 LRRC8A ACAP2 UGT8 BICD1 MR1 PCDHGA5 UBC TMEM94 LIAS CYRIB PLPP7 MAN2A2 TAS2R14 SMIM3 VKORC1 IL1RAP SFT2D2 SPG7 PLPP3 SDC2 ZNF688 LSM8 MRLN POLE3 SGCB CHN1 CD320 ZNF559-ZNF177 TYW1B GABBR1 SARAF NAXE ETS2 TBCD ERCC6 CHI3L1 MGA ATF6B ZNF701 DCC SRSF1 PACRGL TRIOBP GRAMD1C MS4A4A CFI PLOD2 DHRS1 GDAP2 PARP1 NPLOC4 FPGT-TNNI3K S1PR3 HNRNPH3 TRIM66 OSBPL6 NAA35 UBXN11 NRAS WDFY4 TMBIM6 DPY19L4 IGF2R ZNF136 CHD2 DMAC2L ABT1 NOTCH2 BLM ITM2C INTS3 LRP1B ACTB EEF1A1 CEP290 PARP4 DENND11 PIGX PLA2G2C CYP7B1 KDR PSAP UBE2B ZNF138 KIDINS220 H3-3B TAB1 HIF1AN NCOA4 ELP5 SIRAL1 ZNF106 NTN4 LRP4 NFAT5 CST3 MPV17L SF3B1 EEF2 U2SURP KAZN SLC44A2 HSPA4L SPTLC3 FAM185A PPHLN1 TMEM87B MTSS1 TMEM132C ZNF236 TBCEL KCNIP4 INPPL1 ANAPC16 PCDHGA6 INPP5F SORCS2 LAMTOR1 BMS1 MALT1 SLC49A3 TTLL13 KLHL23 MOB1B KTN1 ZNF681 SYT16 TMEM178B MYSM1 BROX GAD1 PRDX2 EPB41L2 LRRC8B ENOPH1 STIM2 DYRK1A EFNB2 ALDH1A3 UBE2H STX2 HNRNPDL MYEF2 SNAPC3 DDX6 PCDHGA12 ZNF326 CHST6 SLC39A11 PMP2 TMOD3 LRP3 ATP6V0C SERPING1 GATAD2A NDUFA10 RNASEH2B L3MBTL4 MAPK12 BCL2L1 ADAM10 RAD21 GPR155 ZNF234 GPR35 VPS13D ABLIM1 RBM14-RBM4 SIK3 UBA7 ASH2L EIF3A JAM2 CRYGS SLC6A1 PRNP CLEC2B PTGDS RNF115 ACSS2 KCNIP1 VDAC2 STAG2 ATCAY PTPRE HOPX PALS1 NFIB LARP7 FASTKD5 ASB8 ABCA1 IFRD2 ARNT2 ZNF347 NFASC DCHS1 TRIM23 CCR10 CCDC90B HPS3 EIF3H THAP11 WDR41 ZNF248 SLC33A1 SLC39A6 CCNL1 PDHA1 SOX4 FEM1B C4A HSPA4 ZMYM5 ATP13A3 MDM4 ZNF488 NACA PCDHA8 SDR9C7 HECA ATP6AP2 ANKRD11 ZNF880 TLR6 CPSF2 ITPRID1 PCDHGB6 RNF20 TOMM70 MMUT PLXNB2 MAP1B PTPRM AGAP1 LRPPRC RNF41 MEST CCND2 CACUL1 OLIG1 BCHE ATF4 S1PR1 GTF2B SLC7A11 LYST DCLK1 KANSL1L EIF1AX TGFB2 PER1 RPS3 ZNF490 DOCK2 MAVS PPP1CA LTN1 PAGR1 EXOC7 CELF1 IGSF9B THRB SNRNP25 TSPAN3 ZNF844 ZNF736 ZMAT2 ATXN1L TRAPPC9 TRIP12 CAB39L NR1D2 PRPF3 ENDOD1 PHF2 POC1B CKAP5 PCDHGB3 RFX7 PRH1 CTNNBL1 GRK5 GRIA3 VCPIP1 SCN3A FXYD6 RNF2 TM2D3 SLC1A7 ZNF217 ZNF292 NAA15 ELOVL7 ANP32B CTNNBIP1 MFSD8 TMT1A SYNM CRBN YIPF6 FAM219B CCDC14 RSPRY1 NATD1 SCART1 ZMAT3 ELP2 PPARA PIGW OR1L6 ARHGAP35 GNL1 PPP6C ZCCHC3 MICAL3 POGZ PHF10 GALT CKB PTPRZ1 CHL1 DDX59 RCAN1 CARHSP1 LRFN1 GIGYF2 CCL3 HBB APOE FGF1 SCD5 STRN GNAQ ASTN1 SNX22 NLGN4Y GNG7 ZNF776 SLC35F6 DAG1 COQ6 MMP24OS SCN1A XPOT PLA2R1 NAP1L4 RTN4 NKIRAS1 PRORP DLGAP4 RPL11 POM121C PCDH15 RUVBL1 CYP20A1 USP47 EDIL3 FAT4 GTF2I PABPC3 ADPRHL1 NAV1 PCDHA4 CCPG1 PLLP PCNX2 GAL3ST1 YWHAH MFHAS1 SSR3 TMPPE HNRNPK PGK1 TMED7-TICAM2 FBXO33 N4BP2L2 SLC15A4 ETNK1 DNM1L JAZF1 PPA1 SERINC5 RB1 HNRNPD MEIS1 ID4 HERC4 PDZRN4 FBXO44 SON B3GNT5 FAM13A THBS2 GOLM2 MCAM DENND5A TMEM203 SURF6 ADGRB3 EIF4G3 GUCY1A2 CDV3 RAB3IP ITGB1 C2CD4D CCDC144A PAICS CLASP2 TM4SF1 ARHGAP42 IDS GLO1 ATP6V0A2 LILRA2 RAP2A MANEAL NEDD8-MDP1 SELENOM MAP3K2 REPS2 NPC1 MZT2A SOX9 DDR2 NETO2 TCEAL1 SRGAP2 FXR1 ABR ZBTB40 LRIG2 AKAP13 PUS1 RXYLT1 FAM162B UNC13B PECR MTURN COA8 DCAKD LPGAT1 AKR7A3 RYR3 PCDHGC3 CTSF IQCJ-SCHIP1 ATG2B HELZ GPR34 RHNO1 COL14A1 LIN7C PEG3 ZNF521 PPFIA1 MAPK7 NUFIP2 TTLL1 CD163L1 STAT5B TNIK JAK1 CSGALNACT1 SOX21 DAB1 SPON1 GM2A PPFIA4 USP53 MTCH1 GTF2H1 NTRK3 APPL1 TRIM8 PREPL PLA2G4B SLAIN1 CALN1 DDX17 TLCD4-RWDD3 CIB1 HBA2 LRBA IFNAR1 SHPRH TCEAL5 GNA12 HNRNPA1L3 RHBDD1 TENT5C TNFRSF21 SOX7 RGS1 HELQ GPR162 SCG5 PPP2R2B CHD1 CD63 ASPH AGT SPOCK1 CSNK1A1 CEP83 GCNT1 TANGO2 IQCJ ACACB HSP90B1 MARCKS EIF5 RSBN1 CD59 TET2 NBR1 CPT1A GLYCTK SENP7 CTNNB1 KCNMA1 KRABD1 KDM4C NOP9 TRIM2 KLF3 PTPN13 GNL2 LATS1 PTPRD KIF5C SHISAL2A EBF1 VPS45 MISFA CHRNA5 CSGALNACT2 ECI2 ASTN2 FNIP1 GDI2 MOB3C ZNF155 PAM TBL1XR1 SPSB4 RHBDL3 RHOB TLCD4 PPIL3 SLC15A2 CTXND1 IFT38 FCGR2A LILRB4 XRCC4 TMBIM4 PLEKHO2 PRXL2A SLC35F1 MT1X WDR89 FBXO22 RICTOR ASIC3 NSMCE2 CACNA2D1 RAB11FIP2 KLRC3 AFAP1L2 RNF144B CLTB ZNF32 PRMT1 ZNF44 PDGFRA SGIP1 P2RY11 PCDHGB5 MRPL30 ZNF468 CAMK2N1 HEY2 GALNT10 CHST9 WDR49 SHC3 ATP5F1A DENND4A MAX ZNHIT3 PTEN PRR14 KIFAP3 CHST11 ATE1 RAC1 ZBTB18 CFB SURF4 TNRC6A ATP5MF-PTCD1 GIMAP5 SIPA1L2 FARP1 KCND3 TGOLN2 MLC1 SDC3 USP34 ZNF84 CTSB SFXN1 RBM12 ZNF649 PTPRT LSAMP ORMDL3 CCNT1 LMO4 ASPRV1 CAPRIN2 ADD1 OGFRL1 RPS4X ZNF785 BEX1 FCHSD2 NSG2 MMP14 PCMTD2 CBR4 SPRED1 ZNF320 SCG2 TMEM259 CDK4 TMEFF1 ANGPTL2 MDN1 DUSP6 CBX6 SCOC CPED1 AIDA DHX40 CD163 ENAH BEX5 ADAR ATL1 DPY19L3 GLT1D1 TOMM20L ZNF534 GPRASP1 ENOSF1 KMT2D NDUFS4 GATC CDH11 SH3GLB1 TMEM119 RPL10A UHRF2 MARCHF3 AP1G1 ZNF92 GRIA1 RPL30 PCDHGA7 LDLRAD3 USP32 IFT122 UQCRB SUGT1 PNMA2 COL4A5 MYO5A COG8 NPL SEC31B ZSWIM8 CAPN2 STAT3 F3 NTN1 UBB ORAI2 ANKRD34A AIRE ZNF587 GALNT15 GDF11 ACSL6 TRIM37 TIAM1 DDX3Y MYOF GIMAP1 MIS18BP1 SOX2 DDX19B MORC3 KCTD20 SMC3 CEPT1 APAF1 TOMM7 NBAS RALGAPA2 GSPT1 PPM1K URGCP-MRPS24 SGPL1 PHLDA1 NF1 BBS5 ZNF782 TTN ZNF75D ZDHHC17 ADGRL3 NOVA1 ZNF623 BMP2K RIPPLY2 ICE1 MGLL USP9Y LYZ PTBP3 CDK11B PPM1B IL6ST DENR TTC39B MMP16 STK32A PCDHGA11 RAB40B FIGNL1 AHNAK PCP4L1 BLOC1S1 TMEM263 USP24 DOP1B CSNK1E ZNF148 ARHGAP11A ACSS1 CARD9 EEF1G GOLGB1 TOMM5 RAB3GAP1 TMX4 DUS4L ANP32A MCC FAM20C CLTC ATP13A5 ARHGAP5 PRKRIP1 SORT1 NASP MT1E COL10A1 NR1D1 UNC5C RPL22 FTL S1PR2 NDUFA12 SLC38A6 MSANTD3-TMEFF1 RNF150 HSPA14 ANKRD36C LRRC47 NGRN MYO6 PPP4C EIF2D DCTN5 ARL6IP5 PRPF8 VAPA FOS CDC42BPA MRPS6 H1-0 HNRNPA1 ARHGAP30 PCDHGA8 ZNF91 ZNF594 TSC22D3 LPL ZNF529 KIAA1958 DNAJC1 APP PCDHGA4 CCSAP EHBP1L1 SEMA3E OR2C1 B3GNT7 BBS2 SMIM13 SNN AASDH ZNF317 PRICKLE2 ZNF33B CTSS ATMIN POLR2G LPP USF1 NCAM1 DLGAP1 VAT1L RABGAP1L RPP30 CEP63 NTRK2 SPARC ZNF345 SPATS2L UACA CTNND2 H3-3A IPO9 WDR6 SLC16A3 STX16 NBEAL1 UBAP1 ZNF644 ANK3 MAOA TUT4 SPATS2 TMEM129 TOP1 CLN8 MERTK INPP5D SULT1A2 SLC35E2B METTL9 FBXO10 STAG1 BAZ1A EDEM3 POLR2A CYB5D1 FADS1 COG5 SMOC1 ACP2 GZF1 ZNF845 CSRNP3 PHIP DYNC1LI2 LEAP2 MAMDC4 PDCD6 LYRM4 TIMM23 CXCR4 ARRDC4 NSD1 BAZ2B RARS2 NDFIP1 ANKRD36B SLC20A2 HIPK2 HYCC1 ARMCX4 ARF1 CPE RPL7L1 CUX1 WDR35 DIS3L TPM2 ITGB8 MECP2 ITGBL1 CCDC69 RIT1 EIF3K UROD BMPR2 P4HB PCDHA7 CALM2 YIPF4 ZNF718 ATXN1 CRTAP LARP4 SMG5 RFX5 PIK3R3 MIER1 ANAPC13 FAM193A SETBP1 SPECC1 PPIG DTNA MFSD6 KIF13A SLC38A1 EGLN1 FAM50B PIK3R1 CUL5 CCNI SNX2 PTK2 BEX4 PFKFB3 METTL8 INSIG1 PCDHGC5 NLGN1 COMMD10 DSTYK GNG2 BLTP1 COX17 ZNF23 CHTF8 SCD PTAR1 RAVER2 ADO FER NDUFB5 NR4A1 DBX2 TBC1D24 ANK2 CAPNS1 SLC35F5 SKIC3 ERBIN CTDSP2 MAGED1 FLAD1 BRI3BP SAPCD2 SMAD2 EGLN2 G3BP2 SGMS1 UBXN2B TCF7 RPS6KA3 ZNF587B ATOH8 HEG1 PDE4DIP OXTR TSPYL1 PRMT6 INSR THAP6 PLEKHA4 AJAP1 ACAD9 SQSTM1 NDRG2 FUT4 SOX6 GRM5 TMOD1 NOL10 RNF180 SLC25A3 PHF12 ZNF329 NAV2 PDPN CDYL CASP8AP2 TTC3 ANKRD18A MFF WLS PRRC1 PRPF40A IPO8 AHCYL1 AMER2 PLAAT3 POU3F2 STOM CAMK2D EPC1 EIF4EBP1 ERGIC1 SLC4A4 SRGAP3 WDFY3 MDFIC HMGB1 SYNE2 IMPACT MCTS2 ZNF350 PLP1 ZNF24 CD81 DDO LRRC69 PTPRK PLK3 KAT2B ZFAND4 UBASH3B CNOT7 PI4KA PCCA SLC3A2 KRT222 GANC DLST SLITRK5 VWA5A SMARCC1 MSH3 MRPL1 TMEM167B BACE1 CD47 SELENON MT1M CHMP1B CLIC4 GABPB2 VSIG10 SRSF2 ADD3 RPE HSPA1A CCDC82 ZEB1 OVCA2 FAM177A1 ATP1B2 SMARCA5 ANKRD52 CCDC93 EIF4E3 ARHGEF12 ATP5F1B ANKRD28 APOD ZNF561 DOCK5 RPP14 TBC1D2B CD46 ERV3-1 UFC1 FOSB PSMB4 ZNF655 ZNF420 SERINC1 ANAPC2 VCAN COX6C ZMYM2 COPS5 LRRC24 NABP2 TANC2 HIPK3 SQOR EMP3 SAT1 USP49 MCFD2 ZNF517 NOD2 EID1 GOLM1 TLK1 PLIN2 ANKAR CSMD3 CUTA XPR1 TMEM11 AHI1 GIGYF1 ATP7A TRAPPC13 SETD2 PAMR1 RFTN2 AMOTL1 RAB31 ZNF250 PHYHIPL REL SAMD4A IGFBP7 THSD1 CRELD2 RANBP2 PCYT1A MMAB MYT1 ZBED11 COL5A2 PCDHB14 ARFIP1 USPL1 JAM3 PREX2 MYL12B ATP6V0E2 ZNF3 APOLD1 LAMP1 ANKRD46 PCDHGB4 ZNF22 PRKDC MS4A7 ZNF627 CCDC148 PPP2R2A AP3B1 EIF4A2 EIF2B1 METAP2 TMOD2 OS9 PDZD2 GPS2 DENND6A H3-5 CCDC30 NIPA1 WDR45B PEG10 MMADHC TRAPPC8 ATG3 CDC50A ZNF43 IGSF6 VPS13C COLGALT2 RNF19B MRPL33 ZNF283 OPCML ARIH2 HECTD2 AKR1C1 FIGN VPS13B MRPS7 SLMAP TAP1 CYFIP1 TMEM68 TMED3 SLC12A9 RBAK-RBAKDN SPCS3 PRR13 DYNLL2 NRIP1 TIMP4 TCTA CCN1 HADHA NRIP3 GRIA2 CMYA5 COPS2 ZDHHC11B MPC2 PCDHGB1 CLCN3 CHEK1 NBPF1 C1QTNF5 AZIN1 MTRR NHLRC3 NIT2 PCDHGC4 FBLN2 CPEB4 SLC71A1 PCDH9 ADGRG1 VCP SNURF GNA13 LIN54 ARHGAP29 ARL5B SLC37A3 FBXW12 PEAK1 NAP1L1 PLEKHA2 FMNL2 SRSF10 CCNY SEC13 MORC2 SHC1 IFT172 SCRN1 COLEC12 ZHX1 A2M ANO6 SCAF11 FBXW2 LMBRD1 CEP97 SUSD5 ANKRD17 NOXRED1 ZNF620 HIF1A TPM4 CNPY2 SEC31A SMARCAL1 ZNF577 KCNN3 ZNF780A ABCD2 AOX1 PSMC2 ZDHHC21 RRAGC SMAD1 SYNJ1 S100B TLN1 USP12 ARGLU1 ZKSCAN7 THBS4 ATP5MK ZNF233 NMT1 TTC8 ZNF211 MINDY2 BNIP2 USP16 GOLT1B BRINP3 AIG1 HOOK3 TARDBP ASCC1 FRRS1L ZNF429 PRIM1 ACAA2 MAP1A PLPP4 SVIL KCTD12 LRP10 GPI CBX4 ATP6V1C1 VANGL2 ARHGAP12 CEP20 SOCS4 USP54 MAP6 SLC25A27 ZNF783 RMI1 PDE8A WNT7B ANKLE2 EWSR1 CYTH2 FRMD4B RESF1 ZMAT1 SCAF8 FIBIN SLC16A7 TREML1 ZNF700 MFGE8 DPY19L1 STON1 DNAJB11 DNAJB4 IGIP SDHC CADM2 IRGQ NFKBID BCCIP GPR75-ASB3 BLID PPP3CA DACT1 USP9X JDP2 HIPK1 CLDN12 COL16A1 ETV5 GRID1 NUDT11 MX1 SULF2 TGFA SEZ6L HNRNPA2B1 ZNF704 UTP15 ZNRF3 MSL1 CCDC50 NKAIN3 GMFB AIF1L SPATA6 CASK ABHD2 LIFR IQSEC1 CSKMT HAVCR2 SETD3 SIPA1L1 ERCC3 GPR37L1 GPHN CREB5 IGLL5 ARHGEF9 CRTC2 PPP1R36 CNOT1 BCAN PEA15 SLC1A2 PGM2L1 GRIA4 FAAH CALM3 AFAP1 SLC25A20 DDX41 GLB1L3 DOCK10 SCAMP3 CALCRL FADS2 HBG1 WDR70 ZNF254 ACBD7 SKP1 PCDHGB7 CA13 RNF38 TEX264 MSRB3 MSI2 PDIA3 EIF4E2 BRD2 SELENOT NECTIN3 UNC80 JUN AKAP12 ACACA ZNF75A PCDH17 MYORG PGPEP1 ARID2 GOLIM4 LY75-CD302 DNAJB1 GPM6A ZNF747 MTCP1 GPX3 SPHKAP RAB8A ALCAM SGSM3 PLA2G2A NRP2 SYT11 GLUD2 ACP1 ASXL3 SERPINE2 DEGS1 PMEPA1 SLU7 CYBB PCDHA10 PRKACB OLIG2 SNX3 UGP2 SOX1 LMBRD2 MYH10 EXOC6 GBP1 UCHL1 CHURC1 KCNB1 TMED4 GPSM3 CHST15 WDR11 USP6NL PINK1 UHMK1 STAB1 PCDHGB2 ARPC4 ATP1A1 PPP2CA CANX TPM3 NRXN1 GPAM TCEAL6 CCL4L1 NCOA3 RPL37 SAMD4B TPP1 STYX ADARB2 CXADR CX3CR1 CYP4V2 UBE2D1 SENP6 ATXN10 KRABD5 TTC21B NAA10 TUBA1A ELMOD2 PSMA1 DPY30 ZNF224 SLC24A2 ZFP36L1 ROBO1 GART PTPRN2 GIMAP8 LHFPL6 MORN4 ZNF358 EPB41L5 ZBTB34 ACSBG2 RIPPLY1 LRRD1 LIN52 LITAF DIP2A TSC22D4 DYNC1H1 RGMB PSMB6 ANAPC7 ZBTB37 RBMXL1 AMY2B TLR1 SPP1 TEFM ARPIN KCTD10 CDK8 UBE2J1 IST1 EPN2 TTYH2 INTS4 ZNF480 LRRC55 FXYD6-FXYD2 MPHOSPH8 NLGN4X
Column: pone.0175638.s005.xlsx-PA4_preliminary-list-Fusion_gene_symbol_2
Caption: data. Hence, the location of coding predicted fusions from the final list by FusionCatcher (**S2 Table**)  FusionCatcher candidate output lists.(XLSX)  Click here for additional data file

Genes (9): ADAM9 BBS2 TLK2 ZNF141 SERINC1 BANP MALRD1 ZNF649 USP34
Column: pone.0175638.s005.xlsx-PA5_final-list-Gene_1_symbol_5end_fusion_partner; pone.0175638.s005.xlsx-PA5_final-list-Gene_1_id_5end_fusion_partner
Caption: data. Hence, the location of coding predicted fusions from the final list by FusionCatcher (**S2 Table**)  FusionCatcher candidate output lists.(XLSX)  Click here for additional data file

Genes (10): ZNF141 TLK2 PLXDC2 XPO1 ZNF577 NUDT21 TASP1 TAS2R19 ADAM32 TNR
Column: pone.0175638.s005.xlsx-PA5_final-list-Gene_2_symbol_3end_fusion_partner; pone.0175638.s005.xlsx-PA5_final-list-Gene_2_id_3end_fusion_partner
Caption: data. Hence, the location of coding predicted fusions from the final list by FusionCatcher (**S2 Table**)  FusionCatcher candidate output lists.(XLSX)  Click here for additional data file

Genes (10): DPY19L2 XYLB TBCEL TLK2 KCTD5 ADAM9 ZNF141 GNPDA2 NAXE SLC25A16
Column: pone.0175638.s005.xlsx-PA6_final-list-Gene_1_symbol_5end_fusion_partner; pone.0175638.s005.xlsx-PA6_final-list-Gene_1_id_5end_fusion_partner
Caption: data. Hence, the location of coding predicted fusions from the final list by FusionCatcher (**S2 Table**)  FusionCatcher candidate output lists.(XLSX)  Click here for additional data file

Genes (13): TAS2R19 HAPLN2 PTN INTS4 ACVR2B TECTA ZNF141 TLK2 DPY19L2 YIPF7 KRABD5 DNA2 ADAM32
Column: pone.0175638.s005.xlsx-PA6_final-list-Gene_2_symbol_3end_fusion_partner; pone.0175638.s005.xlsx-PA6_final-list-Gene_2_id_3end_fusion_partner
Caption: data. Hence, the location of coding predicted fusions from the final list by FusionCatcher (**S2 Table**)  FusionCatcher candidate output lists.(XLSX)  Click here for additional data file

Genes (5): BRAF KIAA1549 GTF2I DENND2A GTF2IRD1
Column: pone.0175638.s004.xlsx-RT-PCR_primers-Unnamed_5
Caption: were custom-designed based on Tian et al. [21] and ordered directly from Life Technologies (**S1 Table**)  Primers used for RT-PCR amplification and Sanger sequencing analysis of fusion products.(XLSX)  Click here for additional data file

Paper: PMC5407815 (part 3 of 3)
